Paper: PMC8550950
Gene lists read by software from the paper's tables and supplementary files (Rummagene). Names were converted to human gene symbols, whatever the organism studied; row order is not kept.

Column: 41380_2019_616_MOESM10_ESM.xlsx-Supplementary_File_6-Supplementary_File_6_Variance_in_age-adjusted_DNAm_GrimAge_explained_by_Olink_protein_levels_in_LBC1936_study
Caption: GrimAge (in a model which was not adjusted for age and sex; Supplementary File **6**)  Supplementary File 6
Genes (32): ACVRL1 ASAH2 BCAN CD200 CDH3 CLEC10A CNTN5 CTSS EDA2R EFNA4 EZR GDNF GZMA LAYN MDGA1 MSR1 NAAA NCAN NMNAT1 NTRK2 NTRK3 RGMA RSPO1 SCARB2 SIGLEC1 TMPRSS5 TNFRSF12A TNFRSF21 TUBGCP5 ULBP2 VWC2 WFIKKN1
